Paper: PMC9408934
Gene lists read by software from the paper's tables and supplementary files (Rummagene). Names were converted to human gene symbols, whatever the organism studied; row order is not kept.

Column: ijms-23-08932.nxml--Gene
Caption: splice sites, autosomal recessive inheritance, in order to identify variants potentially responsible for LGMDR2/2B, **Table 1**  Variations identify by NGS after filtering. In bold are indicated the two variants investigated in the family triosPOMGNT1DYSFDAG1GMPPBMYOTGAADMD
Genes (6): POMGNT1, GMPPB, MYOT, DAG1, DMD, GAA
